Source: Rummagene, which extracts columns of genes from supplementary tables. Genes are given as human symbols even where the study used another organism, and not in the table's order.

Genes (7): PRF1, NCAM1, GZMK, KLRF1, CD79A, GNLY, ITGAE
Column: 12276_2025_1599_MOESM1_ESM.pdf-9-GZMH

Genes (14): ITGAE, CTLA4, FOXP3, GZMH, PDCD1, ENTPD1, CXCL13, MAF, CD8A, IL2RA, IL7R, LAG3, TIGIT, RORA
Column: 12276_2025_1599_MOESM1_ESM.pdf-10-CCR6KLRB1

Genes (8): TCN1, MMP3, NOTUM, CA9, INHBA, WNT2, MMP7, SLCO1B3
Column: 12276_2025_1599_MOESM1_ESM.pdf-22-FOXQ1

Paper: PMC12868731
